Paper: PMC11685629
Source: Rummagene, which extracts columns of genes from supplementary tables. Genes are given as human symbols even where the study used another organism, and not in the table's order.

Column: 41598_2024_Article_81902.nxml-Table_2-Unnamed_0
Genes (9): SP1, SP2, SP3, SP4, SP5, SP6, SP7, SP8, SP9
